Paper: PMC12870073
Source: Rummagene, which extracts columns of genes from supplementary tables. Genes are given as human symbols even where the study used another organism, and not in the table's order.

Column: 13046_2025_3635_MOESM1_ESM.pdf-1-Unnamed_2
Genes (6): KIT, BRAF, STK11, NRAS, ABL1, TP53
